Source: Rummagene, which extracts columns of genes from supplementary tables. Genes are given as human symbols even where the study used another organism, and not in the table's order.

Genes (1279): AAAS AAR2 AATF ABCD3 ABCE1 ABCF1 ABCF2 ABT1 ACAA1 ACBD3 ACLY ACOT7 ACSL3 ADAR ADD1 ADD2 ADNP ADNP2 ADRM1 AFF4 AGAP3 AGL AGO2 AGRN AHCTF1 AHCY AHDC1 AIMP1 AIMP2 AKAP8 ALDH18A1 ALDOA ALG13 ALYREF AMOT ANK3 ANLN ANXA2 ANXA6 AP1M1 AP2A1 AP2A2 AP2B1 AP2M1 AP3B1 AP3D1 AP3M1 AP3M2 AP3S1 AP3S2 APEX1 API5 APLP2 APOBEC3H AQR ARCN1 ARID2 ARPC2 ARPC3 ARPC4 ARPC5 ARRB2 ASCC1 ASCC2 ASCC3 ASPH ATAD1 ATAD5 ATR ATRX ATXN10 ATXN2 AURKAIP1 AURKB B3GALT4 BACC1 BAG2 BAG3 BAG5 BANF1 BAX BAZ1A BAZ1B BAZ2A BBX BCAP31 BCAS2 BCCIP BCL7B BCL7C BCOR BIRC5 BLM BOLA2 BPTF BRCA2 BRD1 BRD2 BRD3 BRD4 BRD7 BRD9 BRPF1 BRWD1 BRWD3 BTAF1 BTF3 BUB1 BUB3 BUD13 BUD31 C1D C2CD5 CAAP1 CALD1 CALM3 CALR CALU CAPZB CASC3 CBR1 CBX1 CBX2 CBX3 CBX4 CBX5 CBX8 CCAR1 CCAR2 CCDC59 CCDC8 CCDC88A CCDC88C CCDC9 CCN1 CCN6 CCNK CCNL1 CCNL2 CCNT1 CCP110 CCT6A CDC20 CDC23 CDC27 CDC37 CDC40 CDC42 CDC42BPA CDC42BPB CDC5L CDC7 CDC73 CDCA2 CDCA5 CDCA7 CDK1 CDK12 CDK13 CDK4 CDK5 CDK9 CDYL CEBPZ CECR2 CELF1 CENPB CENPC CENPQ CENPU CENPV CEP70 CETN2 CHAF1A CHAF1B CHD1 CHD1L CHD2 CHD3 CHD4 CHD5 CHD6 CHD7 CHD8 CHD9 CHEK1 CHERP CHID1 CHPF2 CHTOP CIAO2B CIP2A CIRBP CIRSR CIZ1 CKAP2 CKAP4 CKAP5 CLIC1 CLINT1 CLK1 CLK2 CLK3 CLK4 CLPB CNN3 CNOT1 CNOT2 CNOT3 CNOT7 CNOT9 COA7 COG1 COIL COL4A5 COPA COPB1 COPB2 COPE COPG1 COPG2 COPRS COPZ1 CORO7 CPNE3 CPSF1 CPSF2 CPSF3 CPSF4 CPSF6 CPSF7 CPT1A CPVL CREB1 CSDE1 CSE1L CSNK2B CSRP2 CSTF1 CSTF2 CSTF3 CTCF CTR9 CTU1 CUL4A CUL4B CWC15 CWC22 CWC25 CWF19L1 CXXC1 DACH1 DAG1 DAPK3 DAXX DBNL DCAF7 DCD DCP1B DCTN1 DCTN2 DCTN4 DDB1 DDOST DDX1 DDX10 DDX17 DDX18 DDX20 DDX21 DDX23 DDX24 DDX27 DDX28 DDX31 DDX3X DDX41 DDX42 DDX46 DDX47 DDX5 DDX50 DDX51 DDX52 DDX54 DDX55 DDX56 DDX6 DEK DENR DHCR7 DHX15 DHX16 DHX30 DHX33 DHX35 DHX36 DHX37 DHX38 DHX40 DHX57 DHX8 DHX9 DIDO1 DIS3 DKC1 DMAP1 DNM2 DNMT1 DOCK7 DPM1 DPY30 DR1 DRG1 DRG2 DSC1 DSC2 DSC3 DSG1 DSG2 DYNC2I1 DZIP3 E2F6 E2F7 EBNA1BP2 ECT2 EDC3 EDC4 EDF1 EED EHD4 EHMT1 EHMT2 ELAVL1 ELOA ELOC ELP1 EMC1 EMC10 EMC2 EMC4 EMD ENAH ENY2 EP300 EP400 EPPK1 EPS8 ERCC3 ERCC6 ERH ESF1 ESPL1 ESRRA ESS2 ESYT1 ESYT2 ETFB EWSR1 EXD2 EXOC1 EXOC2 EXOC4 EXOC6 EXOC7 EXOC8 EZH2 FABP5 FAF2 FANCI FARP1 FAS FBXW11 FCF1 FEN1 FGD6 FKBP3 FKBP4 FKBP8 FLII FLNB FLNC FLOT1 FLOT2 FMNL2 FMR1 FRG1 FSCN1 FUBP1 FUBP3 FUS FXR1 FXR2 FYRD1 FYTTD1 G3BP1 G3BP2 GANAB GAR1 GATD1 GCN1 GFAP GFPT1 GID8 GLE1 GLYR1 GNAI3 GNL3 GNL3L GOPC GOSR1 GPC1 GPC3 GPC4 GPC6 GPKOW GPRASP2 GRWD1 GSTP1 GTF2I GTPBP4 GTSE1 GYS1 GZF1 HACD3 HAUS1 HAUS6 HAX1 HBB HBS1L HCFC1 HDAC1 HDAC2 HDX HELLS HELZ HERC2 HERC5 HIRA HLTF HMGA1 HMGA2 HMGB1 HMGB2 HMGN1 HMGN2 HMGN4 HMOX2 HNRNPC HNRNPD HNRNPF HNRNPK HNRNPL HNRNPM HNRNPR HNRNPU HPRT1 HSD17B10 HSDL2 HUWE1 HYOU1 IGF2R IKBKG ILF2 ILF3 ILK ILKAP IMP3 IMP4 ING5 INO80 INTS12 IPO4 IPO8 IQCB1 IRS4 ISY1 ITGAM IVNS1ABP IWS1 JADE1 JADE3 JAK1 JPH1 JUN KANK1 KANK2 KAT6A KAT7 KDM1A KDM1B KDM2B KDM5A KHSRP KIF11 KIF14 KIF1B KIF22 KIF23 KIF27 KIF2A KIF2C KIF4A KIF5B KIFC1 KIN KLHL7 KMT2A KNOP1 KPNB1 KRI1 KRR1 KTN1 LARP1 LARP4 LARP7 LBR LCORL LDHA LDHB LEMD2 LENG8 LEO1 LIMA1 LIN7C LLPH LMAN1 LMNA LMNB1 LMNB2 LMO7 LRCH2 LRCH3 LRIF1 LRWD1 LSM11 LSM12 LSM2 LSM3 LSM4 LSM5 LSM6 LSM8 LTBP1 LTN1 LTV1 LUC7L LUZP1 LYAR LZTS2 MACF1 MAEA MAGT1 MAK16 MAP1B MAP4 MAP7 MAP9 MARK2 MARK3 MATR3 MAX MBD1 MBD2 MBD3 MCM10 MCM2 MCM3 MCM3AP MCM4 MCM5 MCM6 MCM7 MCRS1 MDC1 MDN1 MEAF6 MECP2 MED17 MED19 MED4 MEN1 MEPCE MFAP1 MGAT1 MICOS13 MIF MLEC MLF1 MLF2 MLLT1 MLLT3 MMGT1 MOGS MORC2 MORC4 MOV10 MPHOSPH10 MPRIP MRE11 MRTO4 MSH2 MSH3 MSH6 MSL1 MT-ATP8 MT-CO2 MTA1 MTA2 MTA3 MTDH MTF2 MTMR1 MTPN MTREX MTX1 MTX2 MYCBP MYEF2 MYH14 MYL1 MYL6 MYO1B MYO1C MYO1D MYO1E MYO5A MYO5B MYO6 MZT2A NAA10 NAA40 NASP NAT10 NBN NCBP1 NCBP2 NCBP3 NCLN NCOA5 NCOR1 NDC1 NEDD1 NEFL NEK6 NET1 NFXL1 NGDN NHP2 NIPBL NKAP NKRF NKTR NLE1 NME2 NMT1 NOB1 NOC2L NOC3L NOC4L NOL10 NOL11 NOL12 NOL6 NOL7 NOL8 NOL9 NOLC1 NOM1 NOMO3 NONO NOP10 NOP14 NOP16 NOP2 NOP56 NOP58 NOP9 NOS1AP NOSIP NPM1 NPM3 NSD1 NSD2 NSD3 NSF NSRP1 NSUN2 NSUN4 NTPCR NUCKS1 NUDC NUDT21 NUFIP2 NUMB NUP35 NUP42 NUP43 NUP50 NUP54 NUP62 NUP88 NUP93 NUP98 NUSAP1 NVL NXF1 ODR4 OGT OLA1 ORC1 ORC2 ORC3 OTUD4 P4HA1 P4HB PA2G4 PABPC1 PABPC4 PABPN1 PAF1 PALLD PARP1 PARP12 PARP2 PATZ1 PBRM1 PCBP1 PCBP2 PCF11 PCGF1 PCGF6 PCID2 PCM1 PCNA PCNP PCNT PDCD11 PDCD2 PDCD6 PDCD7 PDIA3 PDIA4 PDIA5 PDIA6 PDS5A PDS5B PELO PELP1 PFDN2 PGAM1 PGK1 PHB1 PHB2 PHC1 PHF1 PHF10 PHF14 PHF2 PHF3 PHF5A PHF6 PHF8 PHGDH PHIP PHKG2 PHRF1 PI4KA PIGK PIK3R2 PIN1 PITX1 PKN2 PKN3 PKP1 PKP2 PKP4 PLCD3 PLK1 PLOD1 PLOD3 PLRG1 PML PMS2 PNISR PNKP PNMA2 PNO1 POF1B POGZ POLDIP3 POLR1C POLR1E POLR1F POLR1G POLR2A POLR2B POLR2C POLR2D POLR2G POLR2I POLR2J POLR2L POP1 POP4 POP7 PPIA PPIB PPID PPIE PPIG PPIH PPIL1 PPIL3 PPIL4 PPM1B PPM1G PPP1CA PPP1CB PPP1R12A PPP1R3A PPP2R1A PPP5C PPWD1 PQBP1 PRC1 PRCC PRDM2 PRDX1 PRDX2 PRDX4 PRDX6 PREB PRKDC PRKRA PRMT1 PRPF19 PRPF3 PRPF31 PRPS1 PRR12 PRR14 PRR3 PSIP1 PSMD1 PSMD2 PSMD3 PSMD4 PSMD6 PSMD7 PSME3 PSPC1 PTBP1 PTBP3 PTMA PUF60 PUM1 PUM3 PURA PWP1 PWP2 PYCR2 QKI QPCT QPCTL RAB10 RAB1A RAB1B RAB21 RAB5B RAB5C RAB6A RAB7A RABL3 RACK1 RAD18 RAD21 RAD50 RADX RAI1 RALA RALY RAN RAP1B RBBP4 RBBP5 RBBP6 RBBP7 RBM10 RBM14 RBM15 RBM17 RBM19 RBM22 RBM23 RBM25 RBM26 RBM27 RBM28 RBM3 RBM33 RBM34 RBM39 RBM4 RBM42 RBM45 RBM5 RBM6 RBM7 RBM8A RBMX RBMX2 RBP2 RBX1 RCC1 RCC2 RCL1 RCN1 RCN2 RCOR1 RECQL5 REST REXO4 RFC1 RFC2 RFC3 RFC4 RFC5 RGPD3 RGPD8 RIF1 RING1 RIOK1 RIPK1 RLF RMDN3 RMP64 RNF40 RNPC3 RNPS1 ROCK1 RPA1 RPA2 RPN1 RPN2 RPP14 RPP30 RPP40 RPRD2 RPS19BP1 RRP12 RRP15 RSBN1 RSF1 RSRC1 RSRC2 RTCB RTF1 RTKN RTRAF SAFB SAFB2 SAMM50 SAP18 SAP30 SARNP SART3 SATB2 SAV1 SBF1 SCAF4 SCAF8 SCFD1 SCML2 SCRIB SCRN1 SCYL2 SDC4 SDF2 SEC13 SELENOH SEMG1 SEMG2 SENP1 SENP2 SENP3 SET SETD2 SF3A1 SF3A2 SF3A3 SF3B1 SF3B2 SF3B3 SF3B4 SF3B5 SF3B6 SFPQ SFXN1 SFXN4 SGF29 SGO2 SGPL1 SIN3A SKA1 SKI SKIC2 SKIC3 SKIC8 SKP1 SLC30A9 SLIT2 SLK SLTM SLU7 SMAD3 SMARCB1 SMC1A SMC2 SMC3 SMC4 SMC5 SMC6 SMG9 SMNDC1 SMTN SMU1 SND1 SNIP1 SNRPA SNRPD1 SNRPD2 SNRPD3 SNW1 SNX2 SNX3 SNX4 SNX5 SNX6 SNX9 SOAT1 SON SP110 SPAG1 SPC24 SPCS2 SPEN SPICE1 SPIN1 SPIN3 SPIN4 SPOP SPTBN1 SPTLC2 SRBD1 SRCAP SREK1 SRP14 SRP19 SRP54 SRP68 SRP72 SRPK1 SRPK2 SRPRA SRPRB SRRM1 SRRT SRSF1 SRSF2 SRSF3 SRSF4 SRSF5 SRSF6 SRSF7 SRSF8 SRSF9 SS18 SS18L1 SSRP1 STAT1 STAU1 STAU2 STIP1 STK26 STK38 STOM STRAP STRBP STT3A STT3B STUB1 STX12 STX18 STX5 STX7 STX8 SUGP1 SUGP2 SULF2 SUMO1 SUN1 SUN2 SURF6 SUZ12 SVIL SYF2 SYK SYMPK SYNRG TAB1 TAB2 TAB3 TADA3 TAF15 TAF1B TAF1C TAF1D TAF6L TAOK2 TARBP2 TASOR TBL2 TBL3 TC2N TCF20 TCF25 TDRD3 TDRKH TECR TENT4B TERF2 TET2 TEX10 TFDP1 THOC1 THOC2 THOC3 THOC5 THOC6 THOC7 TIAL1 TJP2 TKT TLE3 TMA16 TMCO1 TMED7 TMED9 TMOD1 TMOD2 TMOD3 TMTC3 TMUB1 TOE1 TONSL TOP1 TOP2A TOP2B TP53 TPM3 TPM4 TPR TPT1 TPX2 TRA2A TRA2B TRAM1 TRAPPC14 TRIM21 TRIM28 TRIM4 TRIM6 TRIM71 TRIP12 TRIP4 TRMT1L TRRAP TSEN34 TSR1 TTF1 TTK TUT7 TWF1 TWF2 TXLNA TYK2 U2AF2 U2SURP UBA1 UBN1 UBN2 UBQLN2 UBR5 UBTF UFL1 UHRF1 UMPS UPF1 UQCRQ USP9X UTP11 UTP15 UTP18 UTP20 UTP23 UTP3 UTP4 UTP6 VAPA VAPB VAT1 VCAN VDAC1 VDAC2 VDAC3 VPS16 VPS4A VPS72 VRK2 VRK3 VTA1 VTI1B WAPL WBP11 WDHD1 WDR1 WDR18 WDR26 WDR3 WDR33 WDR36 WDR43 WDR46 WDR48 WDR5 WDR6 WDR70 WDR74 WDR75 WDR76 WDR77 WDR82 WIZ WWOX XAB2 XPC XPO1 XPR1 XRCC1 XRCC5 XRCC6 XRN2 YJU2 YLPM1 YPEL5 ZBED4 ZBTB5 ZC3H4 ZC3H6 ZC3H8 ZCRB1 ZDBF2 ZFHX3 ZFHX4 ZFP62 ZFP91 ZFR ZFY ZGPAT ZMYM1 ZMYM2 ZMYM3 ZMYM4 ZNF22 ZNF24 ZNF48 ZW10 ZYX
Column: FSB2-39-e70632-s002.xlsx-CHD5C-Gene_Name

Genes (1540): AAAS AAR2 AATF ABCD3 ABCE1 ABCF1 ABCF2 ABCF3 ABT1 ACAA1 ACACA ACBD3 ACLY ACOT8 ACSL3 ACTN1 ACTN4 ADAR ADD1 ADD2 ADH5 ADNP ADNP2 AFAP1 AFF4 AGAP3 AGL AGO2 AGPS AGRN AHCTF1 AHCY AHDC1 AIF1L AIMP1 AIMP2 AKAP8 ALDH18A1 ALDOA ALG13 ALMS1 ALYREF AMOT ANAPC10 ANAPC16 ANAPC5 ANK3 ANLN ANXA2 ANXA6 AP1M1 AP2A1 AP2A2 AP2B1 AP2M1 AP2S1 AP3B1 AP3D1 AP3M1 AP3S1 AP3S2 APEX1 API5 APLP2 APOBEC3H AQR ARCN1 ARF1 ARF4 ARID2 ARL6IP5 ARPC2 ARPC3 ARPC4 ARRB2 ASCC1 ASCC2 ASCC3 ASF1A ASH2L ASPH ATAD1 ATAD5 ATF3 ATM ATRX ATXN10 ATXN2 AUP1 AURKAIP1 AURKB B3GALT4 BACC1 BAG2 BAG3 BAHD1 BANF1 BARD1 BAZ1A BAZ1B BAZ2A BAZ2B BBX BCAP31 BCAS2 BCCIP BCL7C BCOR BEND3 BEND7 BIRC5 BLM BMI1 BMS1 BOLA2 BOP1 BPTF BRCA1 BRCA2 BRD1 BRD2 BRD3 BRD4 BRD7 BRD8 BRD9 BRPF1 BRPF3 BRWD1 BRWD3 BTAF1 BTF3 BUB3 BUD13 BUD31 C19orf53 C2CD5 CAAP1 CALD1 CALM3 CALR CALU CAND1 CAND2 CAP1 CAP2 CAPZB CASC3 CBLL1 CBR1 CBX1 CBX2 CBX3 CBX4 CBX5 CBX8 CCAR1 CCAR2 CCDC59 CCDC88A CCDC88C CCDC9 CCN1 CCN6 CCNB1 CCNK CCNL1 CCNL2 CCNT1 CCP110 CCT6A CDC16 CDC20 CDC23 CDC27 CDC37 CDC40 CDC42 CDC42BPA CDC42BPB CDC5L CDC6 CDC7 CDC73 CDCA2 CDCA5 CDCA7 CDK1 CDK12 CDK13 CDK4 CDK9 CDYL CEBPZ CECR2 CELF1 CENPB CENPC CENPQ CENPU CENPV CEP44 CEP70 CEP85 CETN2 CFB CHAF1A CHAF1B CHD1 CHD1L CHD2 CHD3 CHD4 CHD5 CHD6 CHD7 CHD8 CHD9 CHERP CHID1 CHTOP CINP CIRBP CIRSR CISD1 CIZ1 CLIC1 CLIC4 CLINT1 CLK1 CLK2 CLK3 CLK4 CLPB CMTR1 CNBP CNN3 CNOT1 CNOT2 CNOT3 CNOT7 CNOT9 COBL COIL COL4A5 COPA COPB1 COPB2 COPE COPG1 COPG2 COPRS COPS4 COPZ1 CORO7 CPNE1 CPNE3 CPSF1 CPSF2 CPSF3 CPSF4 CPSF6 CPSF7 CPT1A CPVL CRACD CSDE1 CSE1L CSN2 CSNK2B CSRP1 CSRP2 CSTF1 CSTF2 CSTF3 CTBP1 CTBP2 CTCF CTR9 CTSV CUL3 CUL4A CUL4B CWC15 CWC22 CWC25 CWC27 CWF19L1 CXXC1 DACH1 DAG1 DAPK3 DAXX DBF4 DBNL DCAF1 DCAF7 DCD DCLK1 DCP1B DCTN1 DCTN2 DCTN3 DCTN4 DCTN5 DCTN6 DCUN1D5 DDB1 DDOST DDX1 DDX10 DDX17 DDX18 DDX20 DDX21 DDX23 DDX24 DDX27 DDX28 DDX31 DDX3X DDX41 DDX42 DDX46 DDX47 DDX49 DDX5 DDX50 DDX51 DDX52 DDX54 DDX55 DDX56 DDX6 DEK DENR DHCR7 DHX15 DHX16 DHX29 DHX30 DHX33 DHX35 DHX36 DHX37 DHX38 DHX40 DHX57 DHX8 DHX9 DIDO1 DIS3 DKC1 DLG3 DMAP1 DNM2 DPM1 DPY30 DR1 DRG1 DRG2 DSC2 DSC3 DSG1 DSG2 DTX3L DUS3L DYNC2I1 DYNC2I2 DZIP3 E2F6 E2F7 EBNA1BP2 EDC4 EDF1 EED EEF1A1 EEF1B2 EEF1D EEF1G EEF2 EEFSEC EFEMP1 EFHD2 EHD4 EHMT1 EHMT2 EI24 ELAVL1 ELOA ELOB ELOC ELP1 EMC1 EMC10 EMC2 EMC7 EMC8 EMD ENAH ENY2 EP300 EP400 EPPK1 EPS8 ERCC2 ERCC3 ERCC6 ERH ERVMER34-1 ESCO2 ESF1 ESRP2 ESRRA ESS2 ESYT1 ESYT2 ETFB EWSR1 EXD2 EXOC1 EXOC2 EXOC4 EXOC6 EXOC7 EXOC8 EZH2 FABP5 FAF2 FANCI FARP1 FAS FAT1 FBLL1 FBLN2 FBXW11 FCF1 FEN1 FHL1 FIG4 FKBP3 FKBP4 FKBP8 FLII FLNA FLNB FLNC FLOT1 FLOT2 FMNL2 FMOD FMR1 FN1 FRG1 FSCN1 FUBP1 FUBP3 FUS FXR1 FXR2 FYRD1 FYTTD1 G3BP1 G3BP2 GALK1 GANAB GAR1 GATD1 GCN1 GFPT1 GID8 GLE1 GLRX3 GLYR1 GNA11 GNA13 GNAI1 GNAI2 GNAI3 GNL3 GNL3L GOPC GOSR1 GPC1 GPC4 GPC6 GPKOW GPRASP2 GRB2 GRSF1 GRWD1 GSTM3 GSTO1 GSTP1 GTF2B GTF2I GTPBP4 GTSE1 GYS1 GZF1 H1-0 H1-10 H2AC25 H2AX H2AZ2 HACD3 HAUS1 HAX1 HBS1L HCFC1 HDAC1 HDAC2 HDAC6 HDGF HDX HELLS HELZ HELZ2 HERC2 HERC5 HIC2 HIRA HK1 HLTF HM13 HMGA1 HMGA2 HMGB1 HMGB2 HMGN1 HMGN2 HMGN3 HMGN4 HMOX2 HNRNPC HNRNPD HNRNPF HNRNPK HNRNPL HNRNPM HNRNPR HNRNPU HPRT1 HSD17B10 HSDL2 HUWE1 HYOU1 ICE1 IGF2R IKBIP IKBKG ILF2 ILF3 ILK ILKAP IMP3 IMP4 ING4 ING5 INO80 INTS12 INTS5 IPO4 IPO5 IPO7 IPO8 IQCB1 IRS4 ISY1 ITGAM ITIH4 ITPR3 IVNS1ABP IWS1 JADE1 JADE3 JAK1 JPH1 JUN KANK1 KANK2 KAT2A KAT5 KAT6A KAT6B KAT7 KCTD2 KCTD5 KDM1A KDM1B KDM2A KDM2B KDM5A KDM5B KEAP1 KHSRP KIF11 KIF14 KIF22 KIF23 KIF27 KIF2A KIF2C KIF4A KIF5B KIFC1 KIN KLC1 KLHL7 KMT2A KMT2B KNOP1 KPNB1 KPRP KRI1 KRR1 KTN1 LAMA3 LARP1 LARP4 LARP7 LASP1 LBR LCORL LDHA LDHB LEMD2 LEMD3 LENG8 LEO1 LIMA1 LIMS1 LIN7C LLPH LMAN1 LMAN2 LMNA LMNB1 LMNB2 LMO7 LOXL1 LRCH2 LRCH3 LRIF1 LRWD1 LSG1 LSM10 LSM11 LSM12 LSM2 LSM3 LSM4 LSM5 LSM6 LSM7 LSM8 LTBP1 LTN1 LTV1 LUC7L LUZP1 LYAR LZTS2 MACF1 MAEA MAGT1 MAK16 MAP1B MAP2 MAP4 MAP7 MAP9 MARK2 MARK3 MATR3 MAX MAZ MBD1 MBD2 MBD3 MBD4 MBNL1 MCM10 MCM2 MCM3 MCM3AP MCM4 MCM5 MCM6 MCM7 MCRS1 MCTS1 MDC1 MDN1 MEAF6 MECP2 MED14 MED17 MED19 MED4 MEN1 MEPCE MFAP1 MFGE8 MGAT1 MGST1 MGST3 MICOS13 MIF MISP3 MKLN1 MKRN2 MLEC MLF1 MLF2 MLH1 MLLT1 MLLT3 MMGT1 MMS19 MOB2 MOGS MORC2 MORC3 MORC4 MOV10 MPDZ MPHOSPH10 MPRIP MRE11 MRGBP MRTO4 MSH2 MSH3 MSH6 MSI2 MSL1 MTA1 MTA2 MTA3 MTCL2 MTDH MTF2 MTMR1 MTPN MTREX MTX1 MTX2 MYCBP MYEF2 MYH14 MYL3 MYL6 MYL6B MYLK MYO19 MYO1B MYO1C MYO1D MYO1E MYO5A MYO5B MYO5C MYO6 MZT2A NAA10 NAA15 NAA40 NACC1 NASP NAT10 NBN NCBP1 NCBP2 NCBP3 NCLN NCOR1 NDC1 NDE1 NDNF NEDD8 NEFL NELFA NELFE NET1 NEXN NF1 NFIL3 NFXL1 NGDN NHP2 NIP7 NIPBL NKAP NKRF NKTR NLE1 NLRX1 NME2 NMT1 NOB1 NOC2L NOC3L NOC4L NOL10 NOL11 NOL12 NOL6 NOL7 NOL8 NOL9 NOLC1 NOM1 NOMO2 NONO NOP10 NOP14 NOP16 NOP53 NOP56 NOP58 NOP9 NOS1AP NOSIP NPM1 NPM3 NQO2 NSA2 NSD1 NSD2 NSD3 NSF NSMCE3 NSMCE4A NSRP1 NTPCR NUB1 NUCKS1 NUDC NUDT16L1 NUDT21 NUFIP2 NUMA1 NUMB NUP35 NUP37 NUP42 NUP43 NUP50 NUP54 NUP62 NUP85 NUP88 NUP93 NUP98 NUSAP1 NVL NXF1 OASL OCRL ODR4 OGT OLA1 ORC1 ORC2 ORC3 ORC5 OTUD4 OXSR1 P4HA1 P4HB PA2G4 PABPC1 PABPC3 PABPC4 PABPN1 PAF1 PALB2 PALLD PALM2AKAP2 PALS1 PARD3 PARN PARP1 PARP12 PARP2 PATJ PATZ1 PAWR PBRM1 PCBP1 PCBP2 PCF11 PCGF1 PCGF6 PCID2 PCM1 PCNA PCNP PCNT PDCD11 PDCD2 PDCD5 PDCD6 PDCD7 PDGFA PDIA3 PDIA4 PDIA5 PDIA6 PDS5A PDS5B PEAK1 PELO PELP1 PGAM1 PGK1 PHB1 PHB2 PHC1 PHC2 PHF10 PHF14 PHF2 PHF3 PHF5A PHF6 PHF8 PHGDH PHIP PHKG2 PHRF1 PI4KA PIGK PIGN PIK3R2 PIN1 PITX2 PKN2 PKN3 PKP2 PKP4 PLCD3 PLEC PLK1 PLOD1 PLOD3 PLRG1 PML PNISR PNKP PNMA2 PNO1 POGZ POLDIP3 POLR1C POLR1D POLR1E POLR1F POLR1G POLR2A POLR2B POLR2C POLR2D POLR2G POLR2I POLR2J POP1 POP4 POP7 PPIA PPIB PPID PPIE PPIG PPIH PPIL1 PPIL2 PPIL3 PPIL4 PPM1B PPM1D PPM1G PPP1CA PPP1CB PPP1R12A PPP1R3A PPP2R1A PPP5C PPP6R1 PPWD1 PQBP1 PRDM2 PRDX1 PRDX2 PRDX4 PRDX6 PREB PRKDC PRKRA PRMT1 PRPF19 PRPF3 PRPF31 PRPS1 PRR11 PRR12 PRR14 PRR3 PSIP1 PSMD1 PSMD2 PSMD3 PSMD4 PSMD6 PSMD7 PSMD8 PSME3 PSPC1 PTBP1 PTBP3 PTMA PTPRF PTS PUF60 PUM1 PUM3 PURA PWP1 PWP2 PYCR2 QKI QPCT QPCTL RAB10 RAB13 RAB14 RAB1A RAB1B RAB21 RAB2A RAB32 RAB5B RAB5C RAB6A RAB7A RAB9A RABL3 RAC1 RACK1 RAD18 RAD21 RAD50 RAD51 RADX RAF1 RAI1 RAI14 RALA RALY RAN RAP1A RAP2C RBBP4 RBBP5 RBBP6 RBBP7 RBM10 RBM14 RBM15 RBM17 RBM19 RBM22 RBM23 RBM25 RBM26 RBM27 RBM28 RBM3 RBM34 RBM39 RBM4 RBM42 RBM45 RBM4B RBM5 RBM6 RBM7 RBM8A RBMX RBMX2 RBP2 RBPJ RBX1 RCC1 RCC2 RCL1 RCN1 RCN2 RCOR1 RECQL5 REST REXO4 RFC1 RFC2 RFC3 RFC4 RFC5 RGPD5 RGPD8 RHEB RHOA RIF1 RING1 RIOK1 RIOK3 RIPK1 RLF RMDN3 RMND1 RMP64 RNF40 RNF6 RNPC3 RNPS1 ROCK1 RP9 RPA1 RPA2 RPF1 RPF2 RPN1 RPN2 RPP14 RPP30 RPP40 RPRD2 RPS19BP1 RRBP1 RREB1 RRN3 RRP12 RRP15 RRS1 RSBN1 RSF1 RSL24D1 RSRC1 RSRC2 RSU1 RTCA RTCB RTF1 RTF2 RTN4 SACM1L SAFB SAFB2 SAMM50 SAP18 SAP30 SAR1A SARNP SART3 SATB2 SAV1 SBDS SBF1 SCAF4 SCAF8 SCAI SCFD1 SCMH1 SCML2 SCN2A SCRIB SCRN1 SCYL2 SDC2 SDC4 SDF2 SEC13 SEC63 SELENOH SENP1 SENP2 SENP3 SENP6 SENP7 SET SETD2 SF3A1 SF3A2 SF3A3 SF3B1 SF3B2 SF3B3 SF3B4 SF3B5 SF3B6 SFPQ SFXN1 SFXN2 SFXN3 SFXN4 SGF29 SGO1 SGO2 SGPL1 SHPRH SIN3A SKA1 SKI SKIC2 SKIC3 SKIC8 SKP1 SLF1 SLF2 SLIT2 SLK SLTM SLU7 SMAD9 SMAP1 SMARCB1 SMC1A SMC2 SMC3 SMC4 SMC5 SMC6 SMG6 SMG9 SMNDC1 SMTN SMU1 SND1 SNIP1 SNRPA SNRPD1 SNRPD2 SNRPD3 SNW1 SNX5 SNX6 SNX9 SOAT1 SON SP110 SPAG1 SPC24 SPCS2 SPCS3 SPEN SPICE1 SPIN1 SPIN3 SPIN4 SPTBN1 SPTLC2 SRBD1 SRCAP SREK1 SRP14 SRP19 SRP54 SRP68 SRP72 SRPK1 SRPK2 SRPRA SRPRB SRPX SRRM1 SRRM2 SRRT SRSF1 SRSF2 SRSF3 SRSF4 SRSF5 SRSF6 SRSF7 SRSF8 SRSF9 SS18 SSRP1 STAG1 STAG2 STAT1 STAU1 STAU2 STBD1 STIP1 STK26 STK38 STOM STRAP STRBP STT3A STT3B STUB1 STX12 STX5 STX7 STX8 SUGP1 SUGP2 SULF2 SUN1 SUN2 SUPT4H1 SUPT5H SUPT6H SURF6 SUZ12 SVIL SYBU SYF2 SYK SYMPK SYNE1 SYNE2 TAB1 TAB2 TAB3 TADA3 TAF1 TAF10 TAF12 TAF15 TAF1A TAF1B TAF1C TAF1D TAF2 TAF3 TAF4 TAF5 TAF6 TAF6L TAF7 TAF9B TAOK2 TARBP2 TASOR TBCB TBCE TBL2 TBL3 TBP TC2N TCF20 TCF25 TDRD3 TDRKH TECR TENT2 TENT4B TERF2 TES TEX10 TFCP2 TFDP1 THOC1 THOC2 THOC3 THOC5 THOC6 THOC7 TIA1 TIAL1 TICRR TJP2 TKT TMCO1 TMED7 TMED9 TMOD1 TMOD2 TMOD3 TMTC3 TNPO1 TOE1 TOM1 TONSL TOP1 TOP2A TOP2B TP53 TPM1 TPM3 TPM4 TPR TPX2 TRA2A TRA2B TRAF4 TRAM1 TRAPPC14 TRIM21 TRIM28 TRIM4 TRIM6 TRIM71 TRIP12 TRIP4 TRIR TRMT1L TRRAP TSPO TSR1 TTC14 TTF1 TTF2 TTK TUT7 TWF1 TWF2 TXLNA U2AF2 U2SURP UACA UBA1 UBA5 UBAC2 UBE2M UBE2N UBE2S UBL5 UBN1 UBN2 UBQLN2 UBTF UCHL1 UFL1 UFM1 UHRF1 UHRF2 UIMC1 UMPS UPF1 URB2 USP9X UTP11 UTP15 UTP18 UTP20 UTP23 UTP25 UTP3 UTP4 UTP6 VAMP3 VAPA VAPB VAT1 VCAN VDAC1 VDAC2 VDAC3 VEZF1 VPS16 VPS4A VPS72 VPS8 VRK1 VRK2 VRK3 VTA1 VTI1B WAC WAPL WBP11 WDHD1 WDR1 WDR12 WDR18 WDR26 WDR3 WDR33 WDR36 WDR43 WDR46 WDR48 WDR5 WDR55 WDR6 WDR70 WDR74 WDR75 WDR76 WDR77 WDR82 WDR83 WIZ WRN XAB2 XIRP2 XPC XPO1 XPO5 XPR1 XRCC1 XRCC5 XRCC6 XRN1 XRN2 YLPM1 YPEL5 ZBED4 ZBTB2 ZBTB5 ZBTB9 ZC3H4 ZC3H6 ZC3H8 ZCRB1 ZDBF2 ZFHX3 ZFHX4 ZFP3 ZFP62 ZFP91 ZFR ZFY ZMAT5 ZMYM1 ZMYM2 ZMYM3 ZMYM4 ZNF146 ZNF22 ZNF24 ZNF48 ZNF8 ZW10 ZYX ZZZ3
Column: FSB2-39-e70632-s002.xlsx-CHD9C2-Gene_Name

Paper: PMC12080455 (part 4 of 4)
